Paper: PMC7732455
Source: Rummagene, which extracts columns of genes from supplementary tables. Genes are given as human symbols even where the study used another organism, and not in the table's order.

Column: fimmu-11-578505.nxml--Gene_name
Caption: trajectories as a whole over the first week of life in two independent cohorts (**Table 2**)  Change of central complement system proteins at DOL-1, 3, and 7 (0% equals no change relative to at birth)C1QBC1QCC1RC1SC2C3C4BCFBCFDCFPF2FCN2FCN3C5C6C7C8AC8BC8GC9A2MC4BPACFHCFICLUCPB2CPN1PROS1SERPING1VTN
Genes (18): LRG1 CLU APCS SAA2 C6 ITIH2 C1QC KLKB1 SERPINA3 ORM1 HP SAA1 FGA FGB DEFA3 APOM A2M BLVRB

Column: fimmu-11-578505.nxml--GN
Genes (30): CFD C8G CFH C1S C2 CFP FCN3 CLU C7 C1QC C3 VTN CPN1 C4B C9 CPB2 C8A SERPING1 CFB C1QB CFI C6 FCN2 C1R A2M C8B C5 F2 PROS1 C4BPA
